Paper: PMC12457690
Source: Rummagene, which extracts columns of genes from supplementary tables. Genes are given as human symbols even where the study used another organism, and not in the table's order.

Column: 44319_2025_541_MOESM1_ESM.pdf-0-Gene_name
Genes (38): JUNB, EGR1, IL6, ATM, CBFB, CHP1, CCL20, BCL6, CXCL8, FOS, CTDSPL, CCN1, HAS3, BCL2L1, DEGS1, HMGA2, ADAMTS1, DUSP3, CLK1, ICAM3, FKRP, CELF2, AMOTL2, CSNK2B, CXCL1, F11R, ADNP, CLDN4, CXCL2, CXCL3, IFIT2, CCND3, CREB1, BTN3A2, CHD9, CIAPIN1, BASP1, BCAP31

Column: 44319_2025_541_MOESM1_ESM.pdf-1-LITAF
Genes (40): RRM2, WEE1, NF2, SLFN5, WNT2B, TRIM47, RHOB, SUOX, TSKU, PRCP, POLG2, RCAN3, LASP1, RO60, RPL29, TNF, RBM15, WNT5B, RNF146, ZNF24, SLC12A6, S1PR3, PAQR3, SNX1, SOCS7, PDLIM5, PTPN12, PPT1, ORAI1, TUBA1A, TMCO1, TGFB2, RAB5B, RNF114, RBMS3, PDXP, NONO, MKLN1, LY6E, PTX3
